Gene lists read by software from the paper's tables and supplementary files (Rummagene). Names were converted to human gene symbols, whatever the organism studied; row order is not kept.

Genes (2333): AAAS AASDHPPT AATF ABAT ABCB10 ABCE1 ABCF2 ABHD14B ABHD3 ABHD6 ABI1 ABL1 ABLIM1 ABT1 ACADM ACAP1 ACKR3 ACKR4 ACLY ACP1 ACSL4 ACTL6A ACTMAP ACTN4 ACTR2 ACVR1B ACY1 ADA ADAM10 ADAM17 ADAM19 ADARB1 ADCY1 ADCY3 ADCY8 ADD3 ADH5 ADH6 ADI1 ADK ADSL AFF3 AFG3L2 AGPAT1 AGRN AHCYL1 AIG1 AIM2 AIMP1 AIMP2 AIP AK7 AKAP1 AKAP12 AKAP13 AKT1 ALDH16A1 ALDH3B2 ALDH6A1 ALDOC ALG13 ALG8 ALKBH7 ALOX5 ALX1 AMD1 AMFR AMPD3 ANAPC10 ANAPC7 ANKRD11 ANKRD28 ANP32A ANP32B ANP32E ANXA1 ANXA7 AP1S1 AP2A1 AP3D1 AP4B1 AP4S1 APAF1 APBB2 APEH APEX1 API5 APOD APP APTX ARCN1 ARFGEF1 ARFIP2 ARHGAP24 ARHGAP25 ARHGAP35 ARHGAP9 ARHGDIA ARID1A ARID4A ARIH1 ARL2 ARL5B ARMC6 ARNT ARPC4 ASAP1 ASCC1 ASCC2 ASCC3 ASL ASMTL ASNS ASNSD1 ASPHD1 ASPM ASRGL1 ASS1 ATAD2B ATF2 ATF4 ATL3 ATN1 ATP11B ATP13A3 ATP1B3 ATP2A2 ATP2B1 ATP6AP2 ATP6V0D1 ATP6V0E1 ATP6V1C1 ATP6V1G1 ATP8A1 ATR ATRNL1 ATXN10 ATXN2L AUH AURKA AURKB AZIN1 B3GALT4 B3GALT6 BACH1 BAG1 BAG2 BAG5 BAP1 BASP1 BAZ2A BBIP1 BCAM BCCIP BCKDK BCL11A BCL2 BCL2A1 BCL2L11 BCL7A BCLAF1 BCR BDKRB2 BECN1 BET1 BFSP1 BIRC5 BLMH BLNK BLZF1 BMP2K BMS1 BNIP3L BOLA1 BRAF BRCA2 BRD2 BRD3 BRI3BP BRIX1 BTBD7 BTF3 BTG2 BTN3A3 BUB1 BUB3 BYSL BZW1 C1D C1QBP C1orf54 C5 C5orf15 C6orf120 CAB39 CABIN1 CACYBP CADPS CALML4 CALR CAMK2D CAMKK2 CAMLG CANX CAPG CAPNS1 CAPZA1 CASP1 CASR CAST CAT CBFA2T3 CBR4 CBS CBX1 CBX3 CCAR1 CCDC69 CCDC85A CCDC85B CCDC86 CCK CCL20 CCL4 CCNB1 CCNB1IP1 CCNE2 CCNF CCNG1 CCNG2 CCNH CCNI CCR7 CCT2 CCT5 CCT6A CCT8 CD164 CD22 CD2AP CD37 CD3G CD48 CD52 CD55 CD69 CD70 CD72 CD74 CD83 CD86 CD9 CD99 CD99L2 CDC123 CDC20 CDC25A CDC27 CDC40 CDC42 CDC6 CDC7 CDH8 CDK10 CDK12 CDK16 CDK18 CDK2AP1 CDK5RAP1 CDK7 CDKL1 CDKN1A CDT1 CEBPB CEBPG CEBPZ CENPF CENPI CEP104 CEP152 CEP350 CEP68 CERK CFL2 CGRRF1 CHCHD7 CHD7 CHD8 CHERP CHI3L2 CHMP2B CHORDC1 CHST11 CHUK CIB2 CIRBP CIRSR CITED2 CLASP2 CLDN18 CLEC2B CLEC4M CLIC4 CLIC6 CLINT1 CLIP1 CLP1 CLPTM1 CLSPN CMTM8 CMTR1 CNBP CNDP2 CNOT3 CNOT4 CNOT6L CNOT7 CNPY2 COBL COG2 COIL COL21A1 COL4A2 COMMD5 COMT COPB1 COPS2 COPS5 COPS8 COQ2 CORO1C COX11 COX5A COX6C COX7A2 COX7A2L COX7B CPNE1 CPNE3 CRABP2 CREBBP CREBRF CREG1 CREM CRHR2 CRIM1 CRTAP CRY1 CRYZ CSDE1 CSE1L CSH1 CSK CSNK1E CSNK1G2 CSNK2A1 CSNK2A2 CSNK2B CSTF2 CSTF2T CTBS CTH CTNNA1 CTNNAL1 CTPS1 CTRL CUL1 CUL2 CUL4A CUL4B CUL5 CXCL1 CYB5B CYBA CYBB CYC1 CYCS CYP27A1 CYP2A13 CYSTM1 DAAM1 DAP3 DAPK3 DBP DCAF13 DCAF7 DCK DCLRE1A DCN DCTD DCTN6 DCTPP1 DCUN1D4 DDB1 DDIT4 DDX1 DDX10 DDX17 DDX18 DDX19A DDX20 DDX21 DDX27 DDX28 DDX31 DDX3X DDX46 DDX49 DDX5 DDX51 DDX52 DDX54 DDX56 DEAF1 DECR1 DENND2D DENR DEPDC5 DESI2 DET1 DHCR7 DHPS DHRS12 DHRS7 DHTKD1 DHX29 DHX30 DHX37 DHX9 DIAPH2 DIMT1 DIS3 DKK1 DLD DLEC1 DLG1 DLGAP5 DMPK DMXL1 DMXL2 DNAJA1 DNAJB11 DNAJB12 DNAJB4 DNAJB6 DNAJC10 DNAJC2 DNAJC21 DNAJC7 DNAJC9 DNAL1 DNASE2 DNPH1 DNTTIP2 DOCK2 DOK3 DPP7 DRG1 DROSHA DSG1 DSTN DTL DTYMK DUSP11 DUSP5 DYNC1LI1 DYNC2LI1 DYNLT3 DYRK1A DYRK2 DYRK3 E2F2 E2F5 EBLN2 ECH1 EDEM1 EED EEF1A2 EEF1E1 EEF2 EEIG1 EFS EGR1 EI24 EID1 EIF1 EIF1AX EIF2A EIF2AK2 EIF2AK4 EIF2B1 EIF2B2 EIF2B3 EIF2B4 EIF2B5 EIF2D EIF2S1 EIF2S2 EIF2S3 EIF3A EIF3B EIF3C EIF3D EIF3E EIF3F EIF3G EIF3H EIF3I EIF3J EIF3K EIF3L EIF3M EIF4A2 EIF4A3 EIF4E EIF4E2 EIF4EBP1 EIF4G1 EIF4G2 EIF4G3 EIF4H EIF5 EIF5A2 EIF5B EIF6 ELAC1 ELAVL1 ELAVL4 ELL2 ELMO1 ELOVL5 EMB EMC2 EMG1 ENO2 ENSA EP300 EPB42 EPHA5 EPS15 ERAL1 ERAP1 ERCC1 ERCC2 ERCC6L ERH ERI1 ERI2 ERI3 ERLIN2 ERP44 ESD ESF1 ETF1 ETHE1 ETS1 ETS2 EVI2A EVI5 EXO1 EXOSC1 EXOSC10 EXOSC2 EXOSC3 EXOSC4 EXOSC5 EXOSC6 EXOSC7 EXOSC8 EXOSC9 EXT2 FABP5 FAHD2A FAM120A FAM162A FAM216A FAM3C FAM76A FAM8A1 FANCC FANCF FAP FAR1 FARSA FASLG FASN FASTKD2 FAU FBL FBLL1 FBLN1 FBXO21 FBXO28 FBXO5 FBXO9 FBXW11 FBXW9 FCF1 FCGR2A FCGR2B FCN3 FDFT1 FDXACB1 FEN1 FGB FGFR1 FGFR2 FGR FH FIGNL1 FLAD1 FLNA FLOT1 FLT1 FLT4 FMR1 FNIP1 FOS FOXK2 FOXN3 FOXO1 FPGS FPGT FRAT2 FRMD8 FTO FTSJ1 FTSJ3 FUBP1 FUBP3 FXN FXR2 FXYD5 FYN G3BP2 GAA GAB1 GABARAP GABARAPL2 GALNT1 GALNT2 GALNT3 GALNT7 GANAB GAPDHS GAR1 GART GAS7 GATAD1 GBE1 GBP1 GCH1 GCHFR GCLM GDAP1 GDF3 GEMIN4 GEMIN6 GFI1 GFI1B GFM1 GFM2 GGT6 GHR GINS1 GKAP1 GLCCI1 GLMN GLO1 GLOD4 GLRX GLS2 GLUL GM2A GMFB GMFG GMNN GNA13 GNAI2 GNAT2 GNB1 GNB2 GNE GNG10 GNG11 GNG7 GNL2 GNL3L GNS GOLGA4 GOSR1 GP2 GPATCH4 GPI GPM6A GPN1 GPR160 GPR183 GPSM3 GPT2 GRAMD1A GRAMD1B GRB14 GRINA GRPEL1 GRSF1 GSK3B GSPT1 GSPT2 GTF2A2 GTF2B GTF2E2 GTF2H1 GTF2H5 GTF3A GTPBP1 GTPBP10 GTPBP4 GUK1 HAT1 HCAR1 HCCS HCFC1R1 HCK HCRTR1 HDAC2 HDGF HEATR1 HEATR3 HELB HELLS HELQ HERPUD1 HEXB HGF HGS HIBADH HIBCH HIF1A HINT1 HIPK1 HIRA HK2 HLA-DMA HLA-DPA1 HLA-E HLTF HMCES HMG20B HMGA1 HMGCR HMGCS1 HMGN1 HMGN3 HMGN4 HNRNPA0 HNRNPA1 HNRNPA2B1 HNRNPA3 HNRNPC HNRNPD HNRNPM HNRNPR HNRNPUL1 HOXC5 HPCA HPCAL1 HPRT1 HPS5 HRAS HS2ST1 HSD17B8 HSF1 HSP90AA1 HSP90B1 HSPA13 HSPA14 HSPA4 HSPA5 HSPA9 HSPD1 HSPE1 HSPH1 HTT IARS2 ICAM1 ICAM2 ICAM3 ICE1 IDE IDH2 IDH3A IDH3B IDI1 IER3 IFI16 IFI35 IFIT1 IFIT5 IFNA16 IFNA4 IFNLR1 IFRD1 IFT25 IFT80 IGBP1 IGDCC3 IGFBP2 IGFBP5 IK IKBIP IKZF1 IKZF5 IL10 IL10RB IL12RB2 IL1A IL21R IL24 IL2RG IL6ST IL7 ILDR1 ILF3 IMP3 IMP4 INHBE INSIG1 INSL3 INSR INTS10 INTS2 INTS6 IPO11 IPO5 IRAK1 IRF1 IRF2BP2 IRF4 IRF8 IRF9 IRS1 ISCA1 ISG15 ISG20 ISG20L2 ITGAD ITGB3BP ITIH1 ITPA ITSN2 JAG1 JAK3 JRKL JTB JUNB JUND KALRN KAT2B KAT5 KAT8 KBTBD6 KBTBD8 KCNAB1 KCNAB2 KCNB1 KCNH2 KCNN3 KDELR1 KDM4A KDM4B KDM5C KDM6B KDR KDSR KGD4 KHSRP KIAA0319L KIAA1586 KIDINS220 KIF14 KIF21B KIF23 KIF3A KIF3B KIFAP3 KIFC1 KIN KLC1 KLF10 KLF12 KLF4 KLHDC2 KLHL23 KLHL24 KMO KMT2B KNOP1 KPNA1 KPNA2 KPNB1 KRCC1 KRI1 KRIT1 KRR1 KRT10 KRT12 KRT19 KTN1 KXD1 KYNU L3MBTL1 LAMA3 LAMC1 LAMP2 LAMTOR5 LANCL1 LANCL2 LAPTM5 LARP1 LARP4 LARP4B LARP6 LARP7 LARS2 LAS1L LCK LCMT2 LDHA LDHB LDLR LDLRAD4 LEF1 LENG1 LENG8 LEPR LEPROTL1 LETMD1 LILRB4 LIMK1 LIMK2 LMNB2 LPCAT1 LPCAT4 LPGAT1 LPIN1 LRBA LRIG1 LRIG2 LRP1 LRP3 LRRC14 LRRC28 LRRC41 LRSAM1 LSG1 LSM10 LSM12 LSM14A LSM6 LSM7 LSP1 LSS LTB LTN1 LTV1 LY75 LY96 LYAR LYPLA1 LYSET LYZ MACROD1 MAD2L1 MAGOHB MAGT1 MAK16 MALSU1 MANBA MANEA MANF MAP1LC3B MAP1S MAP2K2 MAP2K4 MAP3K11 MAP3K5 MAP3K7 MAP4 MAP4K1 MAP4K4 MAPK1 MAPK14 MAPK3 MAPK9 MAPRE2 MAPT MARK4 MASP2 MAST1 MAST2 MAU2 MAX MAZ MBD2 MBD4 MBNL1 MBP MCFD2 MCTS1 MDH1 MDN1 MED17 MED24 MED25 MED6 MED7 MEF2A MEGF8 MEGF9 MET METAP1 METAP2 METRNL METTL13 METTL15 METTL17 METTL18 METTL5 METTL9 MFHAS1 MGAT2 MGAT4B MIA2 MICB MICU1 MICU2 MID1IP1 MIDN MIF4GD MINK1 MINPP1 MKNK1 MKNK2 MKRN1 MLANA MLF2 MMD MMP7 MNAT1 MND1 MNDA MNT MORC3 MPHOSPH10 MPHOSPH6 MPHOSPH9 MPND MPP4 MPPE1 MPST MPV17L2 MRFAP1L1 MRM1 MRPL1 MRPL10 MRPL11 MRPL12 MRPL13 MRPL14 MRPL15 MRPL16 MRPL17 MRPL18 MRPL19 MRPL2 MRPL20 MRPL21 MRPL22 MRPL23 MRPL24 MRPL27 MRPL28 MRPL3 MRPL30 MRPL32 MRPL33 MRPL34 MRPL35 MRPL36 MRPL37 MRPL38 MRPL39 MRPL4 MRPL40 MRPL41 MRPL42 MRPL43 MRPL44 MRPL45 MRPL46 MRPL47 MRPL48 MRPL49 MRPL50 MRPL51 MRPL52 MRPL54 MRPL55 MRPL57 MRPL9 MRPS10 MRPS11 MRPS12 MRPS14 MRPS15 MRPS16 MRPS17 MRPS18A MRPS18B MRPS18C MRPS2 MRPS21 MRPS22 MRPS23 MRPS26 MRPS27 MRPS28 MRPS30 MRPS33 MRPS34 MRPS35 MRPS5 MRPS6 MRPS7 MRPS9 MRRF MRTO4 MS4A1 MSANTD4 MSH2 MSH6 MSMO1 MT1F MT1G MT1X MT3 MTA1 MTDH MTERF3 MTERF4 MTF1 MTG1 MTG2 MTHFD2 MTIF2 MTIF3 MTMR1 MTMR4 MTMR9 MTOR MXI1 MYADM MYBBP1A MYBL1 MYBL2 MYC MYCBP2 MYD88 MYH6 MYL12A MYL3 MYL5 MYLIP MYO9B MYOF N4BP2L2 NACC2 NADK NAE1 NAF1 NAGLU NAGPA NAP1L1 NASP NAT10 NAT14 NAV2 NBEAL2 NBN NCBP1 NCBP2 NCK1 NCKAP1L NCLN NCOA2 NCOA3 NCOR2 NDC1 NDC80 NDST1 NDUFA2 NDUFA5 NDUFA7 NDUFA9 NDUFAB1 NDUFB6 NDUFB7 NDUFS4 NDUFV1 NEDD4L NEK2 NEK7 NEMF NEURL2 NF1 NF2 NFAT5 NFATC2IP NFE2 NFE2L1 NFE2L2 NFKB2 NFKBIA NFYB NGDN NGRN NHERF1 NHLH1 NHLRC2 NHP2 NIFK NIP7 NIPA2 NIPAL3 NKTR NKX2-5 NLE1 NLGN1 NLK NLN NLRP11 NLRP2 NMD3 NME1 NME3 NME4 NMI NMT1 NOA1 NOAZFP NOB1 NOC2L NOC4L NOL10 NOL11 NOL6 NOL8 NOL9 NOLC1 NOM1 NOP10 NOP14 NOP16 NOP2 NOP58 NOP9 NOS1 NOS3 NOSTRIN NPC2 NPIPA1 NPM1 NPM3 NPTN NR0B1 NR1H2 NR2F2 NR2F6 NRAS NRGN NSA2 NSL1 NSUN3 NSUN4 NSUN5 NT5C2 NUCB2 NUCLEOLIN NUDC NUDT16 NUF2 NUFIP1 NUFIP2 NUP133 NUP153 NUP160 NUP210 NUP50 NUP62 NUP88 NUP93 NUP98 NUPR1 NVL NXF1 NXT2 OAS1 OAS2 OAT OCEL1 ODC1 OGDHL OGFR OGFRL1 OGT OIP5 OR2H2 ORAI2 OSM OTUD4 OTUD6B OVOL3 P2RX5 P2RY2 P4HA1 P4HB PA2G4 PABPC1 PACS1 PAFAH1B1 PAICS PAIP1 PAK1IP1 PAK2 PALLD PAN2 PAPOLA PARG PARVB PBK PBRM1 PBXIP1 PCBP2 PCDH11X PCGF5 PCK2 PCMT1 PCNA PCOLCE PCYOX1 PCYT1A PDAP1 PDCD10 PDCD11 PDCD4 PDCD5 PDCD6 PDE8A PDE8B PDGFC PDIA6 PDK1 PDK2 PDK4 PDP2 PDPK1 PDS5B PDZD7 PDZK1 PELO PER2 PES1 PEX19 PEX2 PFDN1 PFDN4 PFKL PGAM1 PGD PGGT1B PGK1 PGLS PGM2 PGRMC2 PHAX PHB1 PHF13 PHF14 PHF2 PHF3 PHGDH PHIP PHLPP1 PI4KB PIBF1 PIF1 PIGO PIGP PIGQ PIGW PIH1D1 PIH1D2 PIK3C2B PIK3CA PIK3CD PIK3CG PIK3IP1 PIK3R1 PIK3R3 PIKFYVE PIM2 PIN4 PINX1 PITPNM1 PJA2 PKM PKN1 PKN2 PKP2 PKP4 PLA2G4A PLAA PLAG1 PLCG1 PLCL2 PLEK PLEKHB2 PLEKHF2 PLEKHM2 PLXNC1 PMAIP1 PMM2 PMP2 PMPCA PMPCB PNKP PNN PNO1 PNP PNPT1 PNRC2 POLA2 POLD4 POLDIP3 POLE2 POLE3 POLR1C POLR2A POLR2B POLR2I POLR2J POLR3G POMK POP4 POP5 POP7 POU2F2 PPARA PPAT PPFIA1 PPIB PPIG PPIL1 PPIP5K2 PPM1A PPM1B PPP1R10 PPP1R11 PPP1R12A PPP1R12B PPP1R14B PPP1R18 PPP1R2 PPP1R8 PPP1R9B PPP2R1A PPP2R5C PPP3CA PPP3CC PPP4C PPP5C PPP6C PPRC1 PPWD1 PQBP1 PRAC1 PRDX1 PRDX3 PRDX4 PRELID1 PRIM2 PRKACB PRKAG1 PRKAR1A PRKAR2B PRKCA PRKCB PRKCSH PRKCZ PRKDC PRMT1 PRMT3 PRNP PRPF18 PRPF19 PRPF38B PRPH PRPS1 PRPSAP2 PRR3 PRRC2A PRRC2C PRTFDC1 PSAT1 PSD3 PSIP1 PSMA1 PSMA2 PSMA3 PSMA4 PSMA5 PSMA7 PSMB5 PSMC2 PSMC3 PSMC5 PSMC6 PSMD1 PSMD10 PSMD11 PSMD12 PSMD13 PSMD14 PSMD6 PSMD7 PSMF1 PSMG1 PTBP1 PTBP2 PTDSS1 PTEN PTGDS PTGES3 PTK2B PTMA PTOV1 PTP4A1 PTP4A2 PTPN1 PTPN11 PTPN13 PTPN6 PTPRC PTPRG PTPRK PTPRS PTTG2 PURA PURB PVALB PWP1 PWP2 PYCR1 QPCT QRSL1 R3HDM1 R3HDM2 RAB11B RAB1A RAB21 RAB27A RAB29 RAB39B RAB5A RAB5C RABEPK RABGAP1L RABGEF1 RABGGTB RABIF RAD17 RAD21 RAD23A RAD23B RAD51D RAD52 RAD54L2 RALA RALBP1 RALGPS2 RALY RAMP1 RAMP2 RAN RANBP1 RANBP6 RAP1A RAP1B RARRES1 RASGRP1 RASIP1 RAX2 RB1 RB1CC1 RBBP4 RBFA RBFOX2 RBL2 RBM14 RBM22 RBM25 RBM3 RBM34 RBM39 RBM4 RBM42 RBM8A RBPMS RCBTB2 RCHY1 RCL1 RCN1 RCN2 RCSD1 RDH13 REEP1 RELA RELB RER1 REV3L REXO4 RFC2 RFC3 RFK RGL1 RGP1 RGS1 RGS16 RGS4 RHAG RHOG RHOH RIMS3 RINT1 RIOK1 RIOK2 RIOK3 RLIG1 RLIM RMND5A RNASEL RNF11 RNF114 RNF126 RNF138 RNF144A RNF20 RNF24 RNF6 RNF8 RNH1 RP2 RPF1 RPF2 RPIA RPL10A RPL10L RPL11 RPL12 RPL14 RPL15 RPL18 RPL19 RPL22 RPL22L1 RPL23A RPL24 RPL26L1 RPL27 RPL27A RPL29 RPL3 RPL30 RPL31 RPL32 RPL34 RPL35 RPL35A RPL36 RPL36A RPL36AL RPL37 RPL37A RPL38 RPL39 RPL39L RPL3L RPL41 RPL6 RPL7 RPL7L1 RPL8 RPL9 RPLP0 RPLP1 RPLP2 RPN2 RPP25 RPP30 RPP38 RPP40 RPRD2 RPS10 RPS11 RPS12 RPS14 RPS15 RPS15A RPS16 RPS17 RPS18 RPS19 RPS21 RPS23 RPS24 RPS25 RPS27 RPS27A RPS27L RPS28 RPS29 RPS3 RPS4X RPS4Y1 RPS5 RPS6 RPS6KB1 RPS6KL1 RPS7 RPS8 RPS9 RPUSD1 RPUSD2 RPUSD3 RPUSD4 RRBP1 RRM2 RRN3 RRP1 RRP12 RRP15 RRP1B RRP36 RRP7A RRP8 RRP9 RRS1 RSAD2 RSL1D1 RSL24D1 RSRC1 RSU1 RTCB RTN4 RUNDC3B RUNX1T1 RUNX2 RUNX3 RWDD3 RYBP RYK S100A11 S1PR4 SACM1L SAMD1 SAMD9 SAMM50 SAP18 SART1 SAT1 SC5D SCAMP1 SCAMP3 SCAP SCARB1 SCD SCLY SCML1 SCN3B SCP2 SCRG1 SCUBE2 SDAD1 SDCBP SDF2L1 SDHD SEC11A SEC13 SEC23A SEC23IP SEC24A SEC24B SEC24D SEC61B SEC61G SEC62 SEC63 SECISBP2L SEL1L3 SENP6 SEPHS1 SERBP1 SERINC1 SERINC3 SERINC5 SERP1 SERPINA9 SERPINI2 SERTAD2 SESN2 SESTD1 SET SF1 SF3B1 SFTPC SGCE SGMS1 SGPP1 SGSH SGTA SH3GLB1 SH3GLB2 SH3TC1 SHC1 SHKBP1 SHMT2 SHQ1 SIGLEC10 SIPA1 SIRPA SIRT7 SIX6 SKP1 SKP2 SLC11A2 SLC16A1 SLC16A4 SLC1A4 SLC1A5 SLC25A1 SLC25A17 SLC25A19 SLC25A3 SLC25A37 SLC25A5 SLC2A3 SLC2A5 SLC30A5 SLC30A7 SLC30A9 SLC35A1 SLC35A3 SLC35B1 SLC35B3 SLC38A2 SLC39A14 SLC39A6 SLC39A8 SLC39A9 SLC3A2 SLC43A1 SLC44A1 SLC44A2 SLC7A1 SLC7A11 SLC7A5 SLCO2B1 SLIT3 SLK SMAD1 SMAD9 SMARCA5 SMARCC1 SMARCE1 SMC5 SMG7 SMNDC1 SMOC2 SMOX SNAPC1 SNAPC5 SNRK SNRNP200 SNRPA SNRPA1 SNRPB SNRPB2 SNRPC SNRPD3 SNRPE SNRPF SNRPG SNX1 SNX2 SOAT1 SOCS6 SOCS7 SOD2 SORL1 SOS2 SOX5 SP100 SPARC SPARCL1 SPC25 SPCS3 SPHK1 SPI1 SPIB SPIC SPOP SPSB2 SPTAN1 SPTLC1 SPTLC2 SPTSSA SQLE SQSTM1 SREBF2 SREK1IP1 SRFBP1 SRGAP2 SRI SRM SRP19 SRP54 SRP68 SRP72 SRP9 SRPK1 SRRM1 SRRM2 SRRT SRSF1 SRSF10 SRSF11 SRSF3 SRSF5 SRSF8 SRY SSB SSBP1 SSBP2 SSTR5 SSU72 SSUH2 ST3GAL1 ST6GALNAC4 STAG1 STAR STAT1 STAT3 STAT5B STAT6 STIP1 STK11 STK17A STK3 STK4 STRAP STRN4 STS STT3A STX12 STX16 STX17 STX7 STX8 STXBP2 STXBP3 STYXL1 SUB1 SUCLA2 SUCLG2 SULT1A1 SUMO1 SUMO4 SUN1 SUPT5H SUPT6H SURF6 SUSD3 SUV39H1 SUZ12 SYMPK SYNCRIP SYNGR2 SYNGR3 SYPL1 TACSTD2 TAF1 TAF15 TAF5L TAF6L TAF9B TAGAP TAGLN2 TANK TAOK1 TAOK3 TAPBP TARDBP TAX1BP1 TBC1D1 TBC1D9 TBCA TBCC TBCE TBL1X TBL3 TBX18 TBX6 TCAP TCEA1 TCERG1 TCF12 TCF20 TCF25 TCF3 TCF4 TCF7L1 TDG TDP2 TDRD7 TEP1 TERF1 TFAM TFAP2A TFAP4 TFB1M TFB2M TFDP1 TFE3 TFF2 TFRC TGDS TGFB1 TGM2 THADA THAP4 THOP1 THRA TIA1 TIAL1 TIFA TIMM17A TIMP4 TIPIN TIPRL TKT TLN1 TLR1 TLR10 TLR9 TM2D1 TM2D2 TMC6 TMC8 TMED2 TMED3 TMED4 TMED5 TMED9 TMEM109 TMEM120A TMEM123 TMEM33 TMEM59 TMEM79 TMPRSS15 TMPRSS4 TMSB10 TMX1 TNFAIP3 TNFAIP8 TNFSF14 TNFSF9 TNIP2 TNNI1 TNNI3 TNPO1 TNPO2 TNRC6B TOB1 TOMM20 TOMM40 TOP2B TOPBP1 TOR1AIP1 TOR1B TOR3A TOX4 TP53 TP53BP2 TPCN2 TPD52 TPM4 TPP1 TPP2 TPR TPRA1 TRA2A TRA2B TRAF3IP3 TRAF7 TRAK1 TRAM1 TRANK1 TRIAP1 TRIB3 TRIM14 TRIM4 TRIM69 TRIM9 TRIO TRIP4 TRMT10A TRMT10C TRMT112 TRMT5 TRMT61B TSC1 TSFM TSLIG3A TSN TSNAX TSPO TSR1 TSR2 TSR3 TSTD1 TTC39A TTI1 TUBA4A TUBB6 TUBE1 TUBGCP3 TWF1 TXN TXNDC9 TXNIP TYK2 TYRP1 TYSND1 U2AF1 UACA UBA1 UBA2 UBA3 UBA52 UBAP2L UBC UBE2F UBE2G1 UBE2J1 UBE2K UBE2L3 UBE2L6 UBE2M UBE2N UBE2R2 UBE2S UBE3A UBR2 UBR7 UBTF UBXN7 UCHL3 UCHL5 UCP2 UFM1 UGDH UHMK1 UHRF1 UMPS UPF2 UPK1A UQCR11 UQCRB UQCRC1 UQCRC2 UQCRQ URB1 URB2 URI1 USO1 USP10 USP13 USP16 USP33 USP36 USP4 USP47 USPL1 UST UTP14A UTP15 UTP18 UTP20 UTP23 UTP3 UTP6 UVSSA VAMP2 VDAC1 VDAC3 VEGFA VHL VLDLR VMO1 VMP1 VNN2 WAC WAS WASF2 WBP11 WBP2 WBP4 WDFY1 WDR12 WDR18 WDR3 WDR36 WDR37 WDR43 WDR46 WDR55 WDR7 WDR74 WDR75 WDR77 WIPF1 WIPF2 WNK1 WNT10A WNT7A WRN WSB1 WTAP WWOX WWP1 WWTR1 XK XPA XPO1 XPO4 XPOT XRCC5 XRN2 YAF2 YBEY YBX3 YIF1B YME1L1 YRDC YTHDC1 YTHDF2 YTHDF3 YWHAE YWHAQ YWHAZ YY1 ZBED1 ZBED3 ZBTB1 ZBTB11 ZBTB18 ZBTB24 ZBTB7A ZC3H14 ZC3H15 ZCCHC10 ZCCHC17 ZCCHC4 ZDHHC16 ZDHHC5 ZEB2 ZFAND1 ZFAND3 ZFAND5 ZFP36L1 ZFP36L2 ZFP62 ZFTRAF1 ZFX ZFY ZFYVE16 ZHX2 ZKSCAN8 ZMPSTE24 ZMYM2 ZMYND11 ZNF148 ZNF207 ZNF217 ZNF22 ZNF273 ZNF277 ZNF318 ZNF367 ZNF407 ZNF43 ZNF451 ZNF490 ZNF506 ZNF581 ZNF593 ZNF598 ZNF613 ZNF622 ZNF627 ZNF658 ZNF91 ZNHIT3 ZNHIT6 ZPR1 ZRANB3 ZSCAN12 ZSCAN30 ZSCAN9 ZWINT ZZZ3
Column: jcav14p0403s2.xlsx-total-genes-gene; jcav14p0403s2.xlsx-Common-genes-Gene_Symbol
Caption: Supplementary table  Click here for additional data file

Genes (972): AASDHPPT ABCF2 ABHD14B ABHD3 ABL1 ABT1 ACADM ACKR4 ACTL6A ACTMAP ADA ADAM10 ADAM17 ADAM19 ADCY3 ADCY8 ADI1 ADSL AFG3L2 AGPAT1 AKAP1 AKAP12 AKAP13 ALDH16A1 ALKBH7 ALOX5 ANAPC7 ANKRD11 ANKRD28 ANXA1 AP3D1 APAF1 APBB2 APEH APOD ARCN1 ARFIP2 ARHGAP9 ARMC6 ASCC2 ASMTL ASNSD1 ASPHD1 ASPM ASRGL1 ASS1 ATF4 ATL3 ATP11B ATP1B3 ATP2A2 ATP6AP2 ATP6V1G1 ATRNL1 ATXN10 ATXN2L AUH AZIN1 B3GALT4 BACH1 BAG2 BAG5 BAP1 BAZ2A BBIP1 BCKDK BCL11A BCL2 BCL2A1 BCL7A BECN1 BMS1 BRD2 BTF3 BTN3A3 BYSL BZW1 C1D C1orf54 CACYBP CADPS CALML4 CAMKK2 CAMLG CAPG CAPZA1 CASP1 CASR CAST CAT CBFA2T3 CBX1 CCDC85B CCDC86 CCL4 CCNB1 CCNB1IP1 CCNG1 CCR7 CCT2 CCT6A CCT8 CD22 CD3G CD55 CD70 CD86 CD9 CD99 CDC20 CDC25A CDC7 CDK10 CDK12 CDK16 CDK2AP1 CDKL1 CDKN1A CEBPB CEBPG CEBPZ CENPF CEP104 CEP350 CERK CFL2 CHI3L2 CHORDC1 CHUK CIRBP CIRSR CLEC2B CLEC4M CLIC6 CLIP1 CLP1 CMTM8 CMTR1 CNOT3 CNOT4 COL4A2 COMT COPB1 COPS2 COPS8 COQ2 COX11 COX7A2 COX7B CREBBP CREG1 CRIM1 CRY1 CRYZ CSE1L CSTF2T CTNNAL1 CTPS1 CUL4B CXCL1 CYBA CYC1 CYCS CYP27A1 CYP2A13 CYSTM1 DAPK3 DCK DCLRE1A DCN DCTD DCTPP1 DDB1 DDX10 DDX20 DDX21 DDX27 DDX28 DDX31 DDX46 DEAF1 DECR1 DEPDC5 DHCR7 DHX29 DHX37 DIS3 DKK1 DLD DLGAP5 DMPK DMXL2 DNAJB11 DNAJC9 DNASE2 DOK3 DRG1 DSTN DTL DUSP11 DUSP5 DYNC1LI1 DYNC2LI1 DYNLT3 DYRK3 E2F5 EEF1A2 EEIG1 EFS EGR1 EI24 EID1 EIF1AX EIF2A EIF2B2 EIF2B4 EIF2S2 EIF3A EIF3B EIF3D EIF3G EIF3M EIF4A3 EIF4EBP1 EIF4G2 EIF5 EIF5B EIF6 ELAC1 ELAVL1 ELOVL5 EMC2 EMG1 ENO2 EP300 ERCC6L ERH ERI2 ETF1 ETHE1 EXO1 EXOSC3 EXOSC5 EXT2 FABP5 FAM162A FAM216A FAM76A FANCC FAP FAR1 FASLG FASTKD2 FBLL1 FBXO28 FCF1 FDXACB1 FGB FGFR2 FGR FH FLAD1 FLNA FLT1 FLT4 FOXN3 FOXO1 FPGS FPGT FXR2 FYN G3BP2 GALNT2 GALNT7 GANAB GAR1 GART GAS7 GBE1 GBP1 GCH1 GCHFR GCLM GDF3 GEMIN4 GFM1 GINS1 GKAP1 GLO1 GLS2 GLUL GMFG GMNN GNB2 GNE GNG11 GNG7 GNL2 GNL3L GNS GOLGA4 GOSR1 GPI GPR160 GPR183 GPT2 GRAMD1B GRINA GSPT2 GTF2A2 GTF2E2 GTF2H1 GTF2H5 GTPBP10 HCCS HCK HEATR3 HEXB HGS HIF1A HLA-E HMCES HMG20B HMGA1 HMGCS1 HMGN3 HNRNPA1 HNRNPA2B1 HNRNPD HOXC5 HPCAL1 HPRT1 HPS5 HS2ST1 HSP90B1 HSPE1 HSPH1 ICAM2 IDH2 IDH3B IER3 IFIT1 IFIT5 IFT25 IFT80 IGFBP2 IK IKZF5 IL10 IL21R IL24 IL6ST IL7 ILF3 INHBE INSL3 INTS10 INTS6 IPO5 IRF1 IRF2BP2 IRF4 IRF8 IRF9 ISCA1 ISG15 ISG20 ITGAD ITPA ITSN2 JAG1 JTB JUND KAT2B KAT5 KAT8 KBTBD8 KCNN3 KDM4B KDM6B KDR KIF14 KIF23 KIN KLF12 KLF4 KLHDC2 KLHL23 KPNA2 KRI1 KRIT1 KTN1 KYNU LAMC1 LAMP2 LARP4 LARP4B LCK LDHA LDHB LEF1 LENG1 LENG8 LEPR LETMD1 LILRB4 LIMK1 LIMK2 LPGAT1 LPIN1 LRBA LRIG1 LRIG2 LRP1 LSM10 LSM14A LSM7 LSS LTB LTN1 LY75 LY96 LYPLA1 LYSET LYZ MAD2L1 MAGOHB MAK16 MAP2K2 MAP3K11 MAP3K5 MAP3K7 MAP4K1 MAPK3 MAPRE2 MASP2 MAZ MBNL1 MBP MCTS1 MDH1 MED17 MED24 MEGF8 METTL17 METTL18 METTL9 MGAT2 MGAT4B MICU1 MID1IP1 MINPP1 MKNK1 MLANA MMP7 MNAT1 MND1 MNDA MORC3 MPHOSPH6 MPND MPP4 MRPL1 MRPL10 MRPL12 MRPL13 MRPL14 MRPL15 MRPL17 MRPL21 MRPL23 MRPL27 MRPL3 MRPL32 MRPL34 MRPL37 MRPL4 MRPL41 MRPL42 MRPL45 MRPL49 MRPL57 MRPS11 MRPS12 MRPS28 MRPS35 MRTO4 MT1F MT1G MT1X MTA1 MTERF3 MTERF4 MTG1 MTHFD2 MTOR MXI1 MYADM MYBL2 MYCBP2 MYD88 MYH6 MYL12A MYOF NACC2 NAE1 NAF1 NAGPA NBEAL2 NCOA3 NDC1 NDUFA2 NDUFA5 NDUFA7 NDUFAB1 NDUFB6 NDUFV1 NEDD4L NEK2 NEK7 NEURL2 NFE2L2 NFKB2 NFKBIA NHLRC2 NLE1 NLK NLN NMD3 NME1 NME3 NME4 NMI NMT1 NOAZFP NOB1 NOL11 NOL9 NOP10 NOP14 NOP2 NOP58 NOS3 NOSTRIN NPC2 NPIPA1 NPTN NR0B1 NR1H2 NR2F2 NSL1 NUCB2 NUDT16 NUF2 NUP133 NUPR1 OAS2 OAT OGFR OGFRL1 OIP5 OTUD6B OVOL3 P4HB PABPC1 PACS1 PAFAH1B1 PALLD PARG PBK PCBP2 PCK2 PCNA PCOLCE PDAP1 PDCD10 PDCD11 PDCD5 PDGFC PDK4 PDPK1 PDS5B PDZK1 PELO PES1 PFDN1 PFDN4 PFKL PGAM1 PGD PGK1 PGM2 PHF13 PHF14 PHF2 PHF3 PHLPP1 PI4KB PIGO PIGP PIGQ PIH1D1 PIK3CA PIK3CD PIK3IP1 PIK3R1 PIK3R3 PIN4 PITPNM1 PKM PKN2 PLA2G4A PLAA PLEK PLEKHB2 PLEKHM2 PLXNC1 PMPCA PNO1 PNP PNPT1 POLA2 POLDIP3 POLE3 POLR2I POLR3G POP4 POP5 POP7 POU2F2 PPIL1 PPIP5K2 PPP1R10 PPP1R11 PPP1R12B PPP1R14B PPP3CC PPP4C PPWD1 PRDX1 PRDX4 PRIM2 PRKAR2B PRMT1 PRMT3 PRNP PRPH PRPSAP2 PRRC2A PRTFDC1 PSAT1 PSMA2 PSMA4 PSMB5 PSMC3 PSMD11 PSMD12 PSMD14 PSMD6 PSMD7 PSMG1 PTBP2 PTGDS PTGES3 PTK2B PTPN1 PTPN13 PTPRG PTPRK PTPRS PTTG2 PURB PWP1 PWP2 PYCR1 R3HDM1 R3HDM2 RAB1A RAB29 RAB5A RABEPK RABGEF1 RAD52 RALGPS2 RAMP1 RAMP2 RAN RANBP1 RAP1A RARRES1 RASIP1 RBBP4 RBFOX2 RBM25 RBM8A RCBTB2 RELB REV3L RFK RGL1 RGP1 RGS1 RGS4 RHOG RIMS3 RIOK1 RIOK2 RIOK3 RLIG1 RNF11 RNF126 RNF138 RNF20 RNH1 RP2 RPF1 RPL11 RPL22L1 RPL27A RPL29 RPLP0 RPLP1 RPLP2 RPN2 RPP40 RPS11 RPS19 RPS21 RPUSD1 RPUSD2 RPUSD4 RRM2 RRN3 RRP12 RRP1B RRP36 RRP8 RSAD2 RSL1D1 RTCB RYBP S100A11 SACM1L SAMD9 SART1 SAT1 SC5D SCAMP1 SCAMP3 SCAP SCARB1 SCD SCML1 SCP2 SCRG1 SDCBP SDF2L1 SDHD SEC24A SEC24B SEC61B SEC62 SERINC3 SERINC5 SERP1 SESN2 SF1 SFTPC SGMS1 SHMT2 SIPA1 SIRPA SIRT7 SLC1A4 SLC25A3 SLC25A5 SLC30A5 SLC30A7 SLC35A1 SLC35B3 SLC38A2 SLC39A14 SLC39A6 SLC3A2 SLC43A1 SLC44A1 SLC44A2 SLC7A11 SLC7A5 SLCO2B1 SLK SMAD1 SMARCE1 SMG7 SMOC2 SNRPB SNRPC SNRPF SNX2 SOCS6 SOCS7 SOX5 SPARC SPARCL1 SPC25 SPHK1 SPIB SPTLC1 SPTLC2 SREK1IP1 SRFBP1 SRP68 SRP9 SRPK1 SRRM2 SRSF10 SRSF11 SSB SSBP2 SSTR5 STAT1 STAT3 STIP1 STK17A STK3 STRAP STS STT3A STX7 STXBP3 SUCLA2 SUCLG2 SUMO4 SUPT5H SUPT6H SUZ12 SYNCRIP SYNGR2 SYNGR3 TAF1 TAF15 TAF6L TAGLN2 TAOK1 TAPBP TBC1D9 TBCC TCAP TCEA1 TCERG1 TCF25 TCF3 TCF7L1 TDG TDP2 TERF1 TFAM TFB1M TFE3 TFRC TGDS TGFB1 TGM2 THOP1 TIA1 TIFA TKT TLN1 TLR10 TM2D2 TMC6 TMED9 TMEM120A TNFAIP3 TNFAIP8 TNIP2 TNPO1 TNPO2 TOB1 TOX4 TP53 TP53BP2 TPCN2 TPD52 TPM4 TPR TPRA1 TRIB3 TRIM4 TRIP4 TRMT61B TSFM TSPO TSR2 TSR3 TSTD1 TTC39A TUBB6 TXN TXNDC9 UBA2 UBE2F UBE2J1 UBE2M UBE2S UBR7 UBTF UCHL3 UCHL5 UGDH UHRF1 UMPS UQCR11 UQCRC1 UQCRQ URB2 USP10 UTP14A UTP18 UTP3 VAMP2 VEGFA VMP1 VNN2 WBP4 WDR12 WDR18 WDR3 WDR37 WDR7 WDR74 WRN WWOX WWP1 WWTR1 XK XPO1 XPOT XRCC5 YAF2 YBX3 YIF1B YRDC YTHDF3 YY1 ZBED1 ZBED3 ZBTB11 ZBTB18 ZBTB7A ZDHHC5 ZEB2 ZFP62 ZFX ZMPSTE24 ZMYND11 ZNF148 ZNF207 ZNF318 ZNF367 ZNF43 ZNF451 ZNF490 ZNF506 ZNF593 ZNF598 ZNF627 ZNF658 ZNF91 ZNHIT6 ZSCAN9 ZWINT
Column: jcav14p0403s2.xlsx-health_vs_DLBCL_different-genes-gene
Caption: Supplementary table  Click here for additional data file

Genes (972): AASDHPPT ABCF2 ABHD14B ABHD3 ABL1 ABT1 ACADM ACKR4 ACTL6A ACTMAP ADA ADAM10 ADAM17 ADAM19 ADCY3 ADCY8 ADI1 ADSL AFG3L2 AGPAT1 AKAP1 AKAP12 AKAP13 ALDH16A1 ALKBH7 ALOX5 ANAPC7 ANKRD11 ANKRD28 ANXA1 AP3D1 APAF1 APBB2 APEH APOD ARCN1 ARFIP2 ARHGAP9 ARMC6 ASCC2 ASMTL ASNSD1 ASPHD1 ASPM ASRGL1 ASS1 ATF4 ATL3 ATP11B ATP1B3 ATP2A2 ATP6AP2 ATP6V1G1 ATRNL1 ATXN10 ATXN2L AUH AZIN1 B3GALT4 BACH1 BAG2 BAG5 BAP1 BAZ2A BBIP1 BCKDK BCL11A BCL2 BCL2A1 BCL7A BECN1 BMS1 BRD2 BTF3 BTN3A3 BYSL BZW1 C1D C1orf54 CACYBP CADPS CALML4 CAMKK2 CAMLG CAPG CAPZA1 CASP1 CASR CAST CAT CBFA2T3 CBX1 CCDC85B CCDC86 CCL4 CCNB1 CCNB1IP1 CCNG1 CCR7 CCT2 CCT6A CCT8 CD22 CD3G CD55 CD70 CD86 CD9 CD99 CDC20 CDC25A CDC7 CDK10 CDK12 CDK16 CDK2AP1 CDKL1 CDKN1A CEBPB CEBPG CEBPZ CENPF CEP104 CEP350 CERK CFL2 CHI3L2 CHORDC1 CHUK CIRBP CIRSR CLEC2B CLEC4M CLIC6 CLIP1 CLP1 CMTM8 CMTR1 CNOT3 CNOT4 COL4A2 COMT COPB1 COPS2 COPS8 COQ2 COX11 COX7A2 COX7B CREBBP CREG1 CRIM1 CRY1 CRYZ CSE1L CSTF2T CTNNAL1 CTPS1 CUL4B CXCL1 CYBA CYC1 CYCS CYP27A1 CYP2A13 CYSTM1 DAPK3 DCK DCLRE1A DCN DCTD DCTPP1 DDB1 DDX10 DDX20 DDX21 DDX27 DDX28 DDX31 DDX46 DEAF1 DECR1 DEPDC5 DHCR7 DHX29 DHX37 DIS3 DKK1 DLD DLGAP5 DMPK DMXL2 DNAJB11 DNAJC9 DNASE2 DOK3 DRG1 DSTN DTL DUSP11 DUSP5 DYNC1LI1 DYNC2LI1 DYNLT3 DYRK3 E2F5 EEF1A2 EEIG1 EFS EGR1 EI24 EID1 EIF1AX EIF2A EIF2B2 EIF2B4 EIF2S2 EIF3A EIF3B EIF3D EIF3G EIF3M EIF4A3 EIF4EBP1 EIF4G2 EIF5 EIF5B EIF6 ELAC1 ELAVL1 ELOVL5 EMC2 EMG1 ENO2 EP300 ERCC6L ERH ERI2 ETF1 ETHE1 EXO1 EXOSC3 EXOSC5 EXT2 FABP5 FAM162A FAM216A FAM76A FANCC FAP FAR1 FASLG FASTKD2 FBLL1 FBXO28 FCF1 FDXACB1 FGB FGFR2 FGR FH FLAD1 FLNA FLT1 FLT4 FOXN3 FOXO1 FPGS FPGT FXR2 FYN G3BP2 GALNT2 GALNT7 GANAB GAR1 GART GAS7 GBE1 GBP1 GCH1 GCHFR GCLM GDF3 GEMIN4 GFM1 GINS1 GKAP1 GLO1 GLS2 GLUL GMFG GMNN GNB2 GNE GNG11 GNG7 GNL2 GNL3L GNS GOLGA4 GOSR1 GPI GPR160 GPR183 GPT2 GRAMD1B GRINA GSPT2 GTF2A2 GTF2E2 GTF2H1 GTF2H5 GTPBP10 HCCS HCK HEATR3 HEXB HGS HIF1A HMCES HMG20B HMGA1 HMGCS1 HMGN3 HNRNPA1 HNRNPA2B1 HNRNPD HOXC5 HPCAL1 HPRT1 HPS5 HS2ST1 HSP90B1 HSPE1 HSPH1 ICAM2 IDH2 IDH3B IER3 IFIT1 IFIT5 IFT25 IFT80 IGFBP2 IK IKZF5 IL10 IL21R IL24 IL6ST IL7 ILF3 INHBE INSL3 INTS10 INTS6 IPO5 IRF1 IRF2BP2 IRF4 IRF8 IRF9 ISCA1 ISG15 ISG20 ITGAD ITPA ITSN2 JAG1 JTB JUND KAT2B KAT5 KAT8 KBTBD8 KCNN3 KDM4B KDM6B KDR KIF14 KIF23 KIN KLF12 KLF4 KLHDC2 KLHL23 KPNA2 KRI1 KRIT1 KTN1 KYNU LAMC1 LAMP2 LARP4 LARP4B LCK LDHA LDHB LEF1 LENG1 LENG8 LEPR LETMD1 LILRB4 LIMK1 LIMK2 LPGAT1 LPIN1 LRBA LRIG1 LRIG2 LRP1 LSM10 LSM14A LSM7 LSS LTB LTN1 LY75 LY96 LYPLA1 LYSET LYZ MAD2L1 MAGOHB MAK16 MAP2K2 MAP3K11 MAP3K5 MAP3K7 MAP4K1 MAPK3 MAPRE2 MASP2 MAZ MBNL1 MBP MCTS1 MDH1 MED17 MED24 MEGF8 METTL17 METTL18 METTL9 MGAT2 MGAT4B MICU1 MID1IP1 MINPP1 MKNK1 MLANA MMP7 MNAT1 MND1 MNDA MORC3 MPHOSPH6 MPND MPP4 MRPL1 MRPL10 MRPL12 MRPL13 MRPL14 MRPL15 MRPL17 MRPL21 MRPL23 MRPL27 MRPL3 MRPL32 MRPL34 MRPL37 MRPL4 MRPL41 MRPL42 MRPL45 MRPL49 MRPL57 MRPS11 MRPS12 MRPS28 MRPS35 MRTO4 MT1F MT1G MT1X MTA1 MTERF3 MTERF4 MTG1 MTHFD2 MTOR MXI1 MYADM MYBL2 MYCBP2 MYD88 MYH6 MYL12A MYOF NACC2 NAE1 NAF1 NAGPA NBEAL2 NCOA3 NDC1 NDUFA2 NDUFA5 NDUFA7 NDUFAB1 NDUFB6 NDUFV1 NEDD4L NEK2 NEK7 NEURL2 NFE2L2 NFKB2 NFKBIA NHLRC2 NLE1 NLK NLN NMD3 NME1 NME3 NME4 NMI NMT1 NOAZFP NOB1 NOL11 NOL9 NOP10 NOP14 NOP2 NOP58 NOS3 NOSTRIN NPC2 NPIPA1 NPTN NR0B1 NR1H2 NR2F2 NSL1 NUCB2 NUDT16 NUF2 NUP133 NUPR1 OAS2 OAT OGFR OGFRL1 OIP5 OTUD6B OVOL3 P4HB PABPC1 PACS1 PAFAH1B1 PALLD PARG PBK PCBP2 PCK2 PCNA PCOLCE PDAP1 PDCD10 PDCD11 PDCD5 PDGFC PDK4 PDPK1 PDS5B PDZK1 PELO PES1 PFDN1 PFDN4 PFKL PGAM1 PGD PGK1 PGM2 PHF13 PHF14 PHF2 PHF3 PHLPP1 PI4KB PIGO PIGP PIGQ PIH1D1 PIK3CA PIK3CD PIK3IP1 PIK3R1 PIK3R3 PIN4 PITPNM1 PKM PKN2 PLA2G4A PLAA PLEK PLEKHB2 PLEKHM2 PLXNC1 PMPCA PNO1 PNP PNPT1 POLA2 POLDIP3 POLE3 POLR2I POLR3G POP4 POP5 POP7 POU2F2 PPIL1 PPIP5K2 PPP1R10 PPP1R11 PPP1R12B PPP1R14B PPP3CC PPP4C PPWD1 PRDX1 PRDX4 PRIM2 PRKAR2B PRMT1 PRMT3 PRNP PRPH PRPSAP2 PRRC2A PRTFDC1 PSAT1 PSMA2 PSMA4 PSMB5 PSMC3 PSMD11 PSMD12 PSMD14 PSMD6 PSMD7 PSMG1 PTBP2 PTGDS PTGES3 PTK2B PTPN1 PTPN13 PTPRG PTPRK PTPRS PTTG2 PURB PWP1 PWP2 PYCR1 R3HDM1 R3HDM2 RAB1A RAB29 RAB5A RABEPK RABGEF1 RAD52 RALGPS2 RAMP1 RAMP2 RAN RANBP1 RAP1A RARRES1 RASIP1 RBBP4 RBFOX2 RBM25 RBM8A RCBTB2 RELB REV3L RFK RGL1 RGP1 RGS1 RGS4 RHOG RIMS3 RIOK1 RIOK2 RIOK3 RLIG1 RNF11 RNF126 RNF138 RNF20 RNH1 RP2 RPF1 RPL11 RPL22L1 RPL27A RPL29 RPLP0 RPLP1 RPLP2 RPN2 RPP40 RPS11 RPS19 RPS21 RPS4Y1 RPUSD1 RPUSD2 RPUSD4 RRM2 RRN3 RRP12 RRP1B RRP36 RRP8 RSAD2 RSL1D1 RTCB RYBP S100A11 SACM1L SAMD9 SART1 SAT1 SC5D SCAMP1 SCAMP3 SCAP SCARB1 SCD SCML1 SCP2 SCRG1 SDCBP SDF2L1 SDHD SEC24A SEC24B SEC61B SEC62 SERINC3 SERINC5 SERP1 SESN2 SF1 SFTPC SGMS1 SHMT2 SIPA1 SIRPA SIRT7 SLC1A4 SLC25A3 SLC25A5 SLC30A5 SLC30A7 SLC35A1 SLC35B3 SLC38A2 SLC39A14 SLC39A6 SLC3A2 SLC43A1 SLC44A1 SLC44A2 SLC7A11 SLC7A5 SLCO2B1 SLK SMAD1 SMARCE1 SMG7 SMOC2 SNRPB SNRPC SNRPF SNX2 SOCS6 SOCS7 SOX5 SPARC SPARCL1 SPC25 SPHK1 SPIB SPTLC1 SPTLC2 SREK1IP1 SRFBP1 SRP68 SRP9 SRPK1 SRRM2 SRSF10 SRSF11 SSB SSBP2 SSTR5 STAT1 STAT3 STIP1 STK17A STK3 STRAP STS STT3A STX7 STXBP3 SUCLA2 SUCLG2 SUMO4 SUPT5H SUPT6H SUZ12 SYNCRIP SYNGR2 SYNGR3 TAF1 TAF15 TAF6L TAGLN2 TAOK1 TAPBP TBC1D9 TBCC TCAP TCEA1 TCERG1 TCF25 TCF3 TCF7L1 TDG TDP2 TERF1 TFAM TFB1M TFE3 TFRC TGDS TGFB1 TGM2 THOP1 TIA1 TIFA TKT TLN1 TLR10 TM2D2 TMC6 TMED9 TMEM120A TNFAIP3 TNFAIP8 TNIP2 TNPO1 TNPO2 TOB1 TOX4 TP53 TP53BP2 TPCN2 TPD52 TPM4 TPR TPRA1 TRIB3 TRIM4 TRIP4 TRMT61B TSFM TSPO TSR2 TSR3 TSTD1 TTC39A TUBB6 TXN TXNDC9 UBA2 UBE2F UBE2J1 UBE2M UBE2S UBR7 UBTF UCHL3 UCHL5 UGDH UHRF1 UMPS UQCR11 UQCRC1 UQCRQ URB2 USP10 UTP14A UTP18 UTP3 VAMP2 VEGFA VMP1 VNN2 WBP4 WDR12 WDR18 WDR3 WDR37 WDR7 WDR74 WRN WWOX WWP1 WWTR1 XK XPO1 XPOT XRCC5 YAF2 YBX3 YIF1B YRDC YTHDF3 YY1 ZBED1 ZBED3 ZBTB11 ZBTB18 ZBTB7A ZDHHC5 ZEB2 ZFP62 ZFX ZMPSTE24 ZMYND11 ZNF148 ZNF207 ZNF318 ZNF367 ZNF43 ZNF451 ZNF490 ZNF506 ZNF593 ZNF598 ZNF627 ZNF658 ZNF91 ZNHIT6 ZSCAN9 ZWINT
Column: jcav14p0403s2.xlsx-Univarite_Cox-gene
Caption: Supplementary table  Click here for additional data file

Genes (41): APOD ATF4 ATP1B3 BYSL BZW1 C1orf54 CAPG CD3G CD70 CD9 CEP350 CLEC4M EGR1 GCLM GOLGA4 HIF1A HOXC5 IKZF5 IRF8 LDHA LY75 LYZ MCTS1 MT1G NEURL2 NLE1 PARG PNPT1 PRMT1 RGP1 RGS4 RPP40 SCAP SLC7A11 TAF1 TAF15 TGFB1 UBR7 XK XPOT YBX3
Column: jcav14p0403s2.xlsx-Lasso_Cox-Gene
Caption: Supplementary table  Click here for additional data file

Genes (15): APOD CAPG CD70 GCLM GOLGA4 IKZF5 LDHA MT1G NEURL2 NLE1 PNPT1 PRMT1 TAF1 TAF15 TGFB1
Column: jcav14p0403.nxml--Gene
Caption: Table **2**  Functions of the 15 RibGs in the prognosis modelAPODCAPGCD70GCLMGOLGA4IKZF5LDHAMT1GNEURL2NLE1PNPT1PRMT1TAF1TAF15TGFB1

Paper: PMC9969582
